Paper: PMC2651779
Source: Rummagene, which extracts columns of genes from supplementary tables. Genes are given as human symbols even where the study used another organism, and not in the table's order.

Column: gkn1051_nar-02430-x-2008-File008.xls-Feuil1-Unnamed_3
Caption: [Supplementary Data]
Genes (172): DDX17, GORAB, KAT8, TCF7L1, SLC2A2, ZBTB5, PCNA, PI4K2B, NUDT4, DUSP6, GLYATL1, RNF168, FBXO4, ONECUT3, RBMX, RAB11B, GAPDHS, H2BC5, HSPH1, EMC1, MC5R, PTPN3, CCNT2, RGS20, ZNF425, WDR5, FXR2, FBN3, RPL34, RGS13, LRIF1, ILK, STEAP4, STXBP5L, SLC1A2, SPIDR, GLYCTK, HPGD, ZNF502, VEZT, BRIP1, RMP64, FRMD6, HK1, NFATC2IP, ATP6V1E1, FBXO43, ALDH4A1, RAB11A, HNRNPC, MLPH, UBXN7, OAS3, RAB2B, CCNQ, ZKSCAN3, SAMD13, AKAP12, POLR1B, PDE4B, ARNT, WDR18, NIPSNAP1, NSMCE2, ATF3, LCMT1, MCM7, CYB5D2, SLC25A29, MIDEAS, TOR1AIP1, DORIP1, KCNT2, CSRP1, ATP5MG, BARD1, DOCK2, RFFL, ACBD6, TMEFF1, ESRP2, GET1, CLK1, YBX3, PIGG, EPHX4, PTPN4, DNAAF4, PRELID2, AARSD1, CHRM5, DHRS13, ZEB2, EXOC5, HELZ, SPAG1, POU6F2, ALK, NCOR1, ZIC3, TMEM119, UNG, STAG2, GTF2B, ZNF333, PLAGL1, KCTD7, PLIN2, SASH3, ZNF26, YPEL2, SEPSECS, FBXL18, RARB, CYP1A1, NLGN1, ABHD13, TBX3, ARHGEF11, SNTB1, RPL24, GOLPH3, RNPS1, TBC1D32, NSUN4, ACP2, PSMA6, EMC9, TUBB2A, TXN2, HLA-E, AASS, CHAC1, H3C14, INAVA, HEG1, FUT8, SHROOM3, CD48, CTDSPL2, HLA-DQA1, TMEM65, CMSS1, TRDMT1, LDAH, GFOD1, ASNSD1, UNC13C, CNOT4, INTS2, SLC35F6, CHAF1B, PTPRN2, RASSF5, CDCA8, C1orf35, HBS1L, PISD, CREB3L1, ZNF77, PEPD, KYAT1, CD226, NCKAP5, DCC, CHD9, PICALM, MIPEP, RPSA, FXN, SIX3, TRHDE

Column: gkn1051_nar-02430-x-2008-File008.xls-Feuil1-Unnamed_6
Caption: [Supplementary Data]
Genes (28): LIG4, PLA2G15, BCL2L13, RABGEF1, ZSCAN31, ZNF398, CXCL17, YWHAB, MRTO4, TOX4, TMEM147, USP6NL, AVEN, POLR2K, TOR1AIP2, ZNF721, WASHC5, AP4M1, KCTD13, H2AC6, PIGL, NR1H3, LRRC8A, HLA-DQB1, TMEM91, AIRIM, CCPG1, RRP8
